Source: Rummagene, which extracts columns of genes from supplementary tables. Genes are given as human symbols even where the study used another organism, and not in the table's order.

Genes (16): ADAMTS2, ARRDC2, CIC, CLIP2, CPT2, DMAC1, HMGN2, LIMD2, MYOT, PAFAH1B3, PALM3, PRELP, RABGGTA, SCGN, SLC38A2, TMCC2
Column: v1.xml-Table_2-Gene; 13195_2026_2154_MOESM1_ESM.docx-3-Unnamed_0; 13195_2026_2154_MOESM1_ESM.docx-5-Gene

Genes (39): ADAMTS2, ALDH1A1, ANKRD40, ARG2, ARRDC2, CAB39L, CARHSP1, CCDC69, CEP83, CIC, CLIP2, CPT2, DMAC1, EMP3, EPB41L1, FFAR4, HMGN2, KIF1B, LIMD2, MEIS3, MON1B, MTMR10, MXI1, MYOT, NRIP2, PAFAH1B3, PALM3, POU6F1, PRELP, RABGGTA, RFX5, RGPD3, SACS, SAP30L, SCGN, SLC38A2, STAU1, TMCC2, ZNF334
Column: 13195_2026_2154_MOESM1_ESM.docx-2-Gene

Genes (6): ADAMTS2, HMGN2, PRELP, SCGN, SLC38A2, TMCC2
Column: 13195_2026_2154_MOESM1_ESM.docx-4-Gene

Genes (10): ADAMTS2, CIC, CLIP2, HMGN2, LIMD2, MYOT, PAFAH1B3, PRELP, RABGGTA, SLC38A2
Column: 13195_2026_2154_MOESM1_ESM.docx-6-Gene

Paper: PMC13791837
